Paper: PMC10533837
Gene lists read by software from the paper's tables and supplementary files (Rummagene). Names were converted to human gene symbols, whatever the organism studied; row order is not kept.

Column: 41467_2023_41140_MOESM16_ESM.xlsx-Fig4a_surv_gr-box_id
Caption: Source Data
Genes (8): BAG6 C6orf47 CLIC1 GPANK1 MSH5 PPT2 PRB3 WHR1
